Source: Rummagene, which extracts columns of genes from supplementary tables. Genes are given as human symbols even where the study used another organism, and not in the table's order.

Genes (16): ABCA2, ABCA3, ABCA4, ABCB1, ABCB11, ABCC1, ABCC11, ABCC2, ABCC3, ABCC4, ABCC5, ABCG2, ATP1A1, ATP2B4, GAPDH, HPRT1
Column: 1471-2199-7-29.nxml--GENE
Caption: and does not differentiate between them. (The list of primers is given in Table **3**)  List of Primers used for RT-PCRABCA2ABCA3ABCA4ABCB1ABCB11ABCC1ABCC2ABCC3ABCC4ABCC5ABCC11ABCG2ATP1A1GAPDHHPRT1PMCA4

Paper: PMC1586022
